Gene lists read by software from the paper's tables and supplementary files (Rummagene). Names were converted to human gene symbols, whatever the organism studied; row order is not kept.

Genes (96): HPCAL1 S100P H2BC14 VCP KYNU HMGB2 FTH1 PGAM1 TXN YWHAZ ATP5F1B TMSB4X ANXA8 MAT2A EIF4G1 ANPEP GLRX3 CAPN2 IDH3B ITGB4 S100A14 NEDD8 S100A2 PLEC FSCN1 ARHGDIB RCC2 ARF4 PCBP1 CKMT1A FKBP5 DYNLL1 CAB39 PRMT1 G3BP1 VCL ACO2 MCM3 VIM FLNA AKR1C1 AKR1B1 AK3 EIF3C ITGA6 SPRR1A TKT ARPC4 ETFB S100A11 OXCT1 HINT1 MDH1 SERPINB1 ANXA3 KRT15 SQOR DDX5 H1-5 PSMB3 ATOX1 HSPB1 CTPS1 EIF4B ALDH1B1 FKBP2 FH SERPINH1 KRT17 S100A9 PAK2 LAMP1 S100A13 ATP5F1A RAD23B PFKP PKM ALDOC ALDH1A3 RPL29 ANXA1 NME1 AK1 S100A8 MT2A PSAP S100A16 CA2 ARCN1 NAMPT LGALS3 SOD1 CTTN COPS2 PTMS HNRNPM
Column: pone.0011030.s003.xls-Sheet1-Unnamed_2
Caption: Table S1, proteins were classified into their respective molecular functions using PANTHER [25]. Supplementary **Table S3**  Classification of the proteins identified in the MCF10AT model into molecular functions using the PANTHER (http://www.pantherdb.org/).(0.03 MB XLS)  Click here for additional data file

Genes (97): MCM3 SOD1 FTH1 LAMP1 ALDH1B1 TKT LGALS3 HSPB1 MDH1 NEDD8 ANPEP MAT2A AKR1C1 PFKP PTMS S100A8 AKR1B1 S100A9 S100A13 VCP IDH3B RCC2 ATP5F1B KYNU CKMT1A ITGA6 TMSB4X DDX5 S100A14 SERPINB1 ARPC4 FKBP5 VIM FKBP2 ARHGDIB OXCT1 G3BP1 TXN CTTN ANXA3 PGAM1 PAK2 HMGB2 KRT17 H1-5 PKM S100P ATP5F1A ETFB PCBP1 RPL29 HNRNPM S100A16 KRT15 VCL ANXA1 GLRX3 ALDOC FABP5 S100A2 YWHAZ EIF3C FLNA FSCN1 PLEC CAPN2 CTPS1 PRMT1 EIF4B ARCN1 FH DYNLL1 CAB39 PSAP AK1 SERPINH1 ACO2 H2BC14 S100A11 ALDH1A3 HINT1 NAMPT RAD23B MT2A ANXA8 HPCAL1 COPS2 EIF4G1 PSMB3 SQOR AK3 ITGB4 ATOX1 CA2 NME1 SPRR1A ARF4
Column: pone.0011030.s001.xls-SuppTab1-Unnamed_2
Caption: are highlighted in red (for up-regulation) and green (for down-regulation). This resulted in Supplementary **Table S1**  Proteins with statistically significant expression changes across the MCF10AT model.(0.06 MB XLS)  Click here for additional data file

Paper: PMC2882958
